Source: Rummagene, which extracts columns of genes from supplementary tables. Genes are given as human symbols even where the study used another organism, and not in the table's order.

Genes (41): ACADSB, ACSL3, AGL, AK3, AMD1, AMY1C, ASAH1, BDH2, CMPK1, DLD, DPYD, ENTPD1, ETNK1, FMO5, GALC, GGT1, GNPDA2, GPAM, GPD2, IMPA1, KMO, MTAP, MTR, NME7, PAFAH1B1, PCCA, PDE3B, PGM2L1, PGM3, PIK3C2A, PIK3C3, PIKFYVE, PLA2G4A, POLA1, POLR2B, RFK, RRM2B, SPTLC1, SUCLA2, SYNJ1, UGP2
Column: Table6.xls-Genes_in_yellow_module-gene
Caption: Click here for additional data file

Genes (69): ACAA2, ACAT1, ACP1, ADH5, ADO, AGPAT1, AHCYL2, ALDH3A1, B4GALT1, BLVRA, CA13, CBR1, CDS2, CEL, CHST13, CPOX, CRLS1, CYP2U1, DCK, DEGS1, DLAT, ENOPH1, FPGT, GANC, GBE1, GCLC, GFPT1, GGCT, GLO1, GMPR2, GPD1L, GUSB, GYS1, HAAO, HADH, HPRT1, LAP3, LCLAT1, MCEE, MDH1, METTL6, MTHFD2, MTMR2, NAT1, NIT2, NUDT9, OAT, OCRL, PDE8A, PDE9A, PGM2, PHOSPHO1, PIP4K2A, PLA2G6, POLE2, POLR1B, POLR1C, POLR2J, POLR2K, POLR3GL, PRIM2, RRM1, SAT1, SGMS1, SPHK1, TPMT, TRDMT1, UMPS, UPRT
Column: Table5.xls-Genes_in_turquoise_module-gene
Caption: Click here for additional data file

Paper: PMC10232787
